Paper: PMC10617136
Source: Rummagene, which extracts columns of genes from supplementary tables. Genes are given as human symbols even where the study used another organism, and not in the table's order.

Column: 12967_2023_Article_4649.nxml--Target
Caption: miR-**1**  Role of miR-1-3p in tumor occurrence and developmentSTC2CENPFG6PDYWHAZIGF1NAMPTFAM83ACELSR3/PAICSCCL2C1GALT1GLSBDNF/TrkBSOX9ORC6E2F5 and PFTK1CORO1CLASP1TAGLN2PIK3CA/AKT pathwayCORO1C/TPM3DKK1Fibronectin 1TNKS2/Wnt/ β-catenin signaling pathwayc-MetBcl-2K-Ras and lncRNA MALAT1MEK/ERKBVI-1MINOS1, GPD2, LRPPRCCDK14YY1VASP/Rap1 axis
Genes (22): BCL2, C1GALT1, CCL2, CDK14, CELSR3, CENPF, CORO1C, DKK1, G6PD, GLS, IGF1, LASP1, MET, NAMPT, ORC6, PAICS, SACK1A, SOX9, STC2, TAGLN2, YWHAZ, YY1
